Paper: PMC10723650
Gene lists read by software from the paper's tables and supplementary files (Rummagene). Names were converted to human gene symbols, whatever the organism studied; row order is not kept.

Column: pt3c00215_si_002.xlsx-S2-Gene_names
Genes (390): PSMB3 MAP7 LARS1 DOCK4 PRRC2B G3BP1 KPNA1 MYO5B RCC2 CDR2L DBT FLNA SRPK1 EIF2AK2 PFN2 ARPC4 ODR4 MAP4 ZBED5 MORF4L2 CALM3 HMGA1 FASN TMED10 ACLY DDX6 SUPT16H CTNNB1 DNAJC13 LMNB1 CTTN PSMC4 DDX42 NUSAP1 TXN TSR1 PSMC2 NTPCR ELMO2 SLAIN2 PYM1 IPO5 USO1 PPFIBP1 CCT7 PSPC1 SMARCA5 RIGI MRPL21 ZC3HAV1 CCT5 RCC1 TRIP12 MUC5B DSP LSM14A KPNA4 TUBA4A RPL38 SMARCA1 CHERP XRN1 LIMA1 GOLGA3 KCTD5 ISG15 PDIA6 MYO1B EIF2AK3 DCTN2 LTBP1 CCAR2 RNF213 ANP32A GATAD2B TPM3 PDIA5 EPHA2 TRIM21 XRN2 PSMB1 MYL6 ARPC5L IFIT1 AHNAK PRPF31 HSPB1 SMC2 PLG RAB18 MGST1 MRPS7 SNRPD1 PNPT1 CPSF7 FARSB WDR26 ARF4 H4C1 UBR5 STIP1 SMCHD1 SPATS2L UCHL1 NARS1 LTF DOCK7 MAGED2 PPIA TMPO FTH1 DCD PITPNB TLN1 FUBP1 KRTAP3-2 MRPS28 TXLNA PARP14 SPON1 TRAP1 XRCC6 PLSCR1 CRYAB CAPRIN1 ADRM1 PRPS2 ABCF2 GCN1 PAF1 HNRNPK SPATA7 PDCD2L MYO1C TCP1 TJP2 CAPZA1 OAS3 QPCT DHX38 IFIT3 SLFN5 MRPL14 DNPEP CSNK2B MTDH ENAH POLRMT COPA LAMA3 HLA-C RSF1 ZRANB2 RPS21 IARS1 MRPL58 RPLP2 SART1 MAP3K7 NUFIP2 OS9 PSMA4 CBX3 TP53 EEF1G DSG1 SF3B1 SPINDOC CDC5L PABPN1 ACBD3 PSMB6 MAEA ANXA1 STK38L MTA2 ATP5MF PIGR OAS2 ATP5PO TAB1 IFIT5 DHX29 MRPL11 YARS2 PARP9 RPS12 NT5C2 PKM CTBP2 RB1CC1 RPL31 MYADM SMURF2 PRKDC ANKFY1 SH3RF2 IVNS1ABP CFL1 SMARCB1 BCAP31 YWHAH RNMT EIF4B PFKM PFKFB2 ACTN1 UBE2O MX1 PAIP1 AP3D1 QSOX1 SSRP1 PSMA6 OSBPL10 EIF4E DBN1 PRSS3 KIF5B CCT6A DYNC1H1 SF3B2 STAT1 HLA-B UGDH KHSRP ROCK1 DMBT1 PSMB5 SRP72 CLTC YTHDF2 CORO1C SRPRB RTF1 ANXA11 PRPSAP1 CNOT1 RIF1 XRCC5 MOV10 PA2G4 MRPL43 RICTOR SPINT2 PSIP1 PRKCSH AGO2 CNBP UBTF CRIP2 SF3B6 RPL23A LARP1 DPM1 EIF4G1 SPTBN1 SKP1 PARD6B HNRNPLL CHD4 MRPL17 CCAR1 RBM17 PFKFB3 LRPAP1 DCTN1 NAP1L1 CCT4 PLOD1 RPS20 ARPC3 DARS1 TNFAIP2 EIF5A PAICS FUBP3 PHAX SMC1A EEF1A2 AKAP12 IGF2BP3 DDX60 PRPS1 CROCC PTBP1 GNAS PNO1 NPEPPS RARS1 ACTG1 IFIT2 IFI44L SRRM2 SLC34A2 LANCL1 MRPS33 IFI44 MAP2 KATNAL2 DTX3L RPL18A BPIFB1 FLII ANKZF1 PUF60 DARS2 STOML2 LRRC47 CPSF6 CCT3 OPHN1 HUWE1 NOL11 MRPS23 PRRC2A DCTN3 HNRNPL GANAB MRPL13 PIP SVIL SF3A3 LYZ EPRS1 SF3A1 PRPSAP2 GART FRYL GTF2I CCDC88C HDLBP RIOK1 PRMT5 JAK1 DDX46 SARS2 ARHGAP29 NELFE RANGAP1 NOC4L TACC3 NXF1 DNAH3 PTCD3 COPS4 GEMIN5 VARS1 LEO1 SNRPA OGT TJP1 SLIRP SMARCC1 MRPS16 GAK AHCY MACROH2A1 GSK3B DKC1 PSMD2 ARHGEF2 PROSER1 MRPL49 PEX14 CSNK2A2 PFKL PARP12 SUB1 STK38 AFDN S100A9 SPTBN2 SPTAN1 RBM10 RBBP4 CTNNA2 CAPNS1 HSPD1 NUDT21 AKT2 LRPPRC ZC3H15 BOD1L1 KPNB1 TSLIG3B GTF2F2 HERC5 MTA1 E2F7

Column: pt3c00215_si_002.xlsx-S3-Gene_names
Genes (370): METTL13 ACAP2 PFKFB2 YARS2 GPI CCT6A RPL9 SCYL2 POLR2B DDX60 FXR1 JUP KCTD2 CTNND1 AGO2 GEMIN5 IDH3B NUDT21 SPTLC1 PSMC2 RPL7A FBL LRRC59 SMARCC2 STRAP SSB CTR9 PURB MOV10 TRIM26 YTHDF2 RUVBL1 EIF4G1 RBM39 PBXIP1 IFI44L ABCE1 PKP3 TBL2 COPA TRMT10C PSMA4 SERPINH1 EZR RPLP2 RCC1 ARHGEF17 APEX1 TRIM21 RBM3 H1-10 PDLIM7 HLA-B TUBB4B DNMT1 MRTO4 TSR1 RBM17 ANP32E TARDBP KDM1A HNRNPR HNRNPK PARP14 CCT8 PRPSAP1 CAPZA1 DRG1 VDAC1 STK38 S100A10 TSLIG3B ANKRD28 SAMD9 ALDOA STK38L SQSTM1 PYCR2 USO1 HNRNPH1 ILF2 FBLL1 ELAVL1 RIOX2 POLR1C PARP12 ERAL1 FEN1 PABPN1 DPP7 PABPC4 SLFN5 IFIT5 PSMD4 DNAJA3 RPL3 RFC2 RSF1 SPATA7 PNPT1 LARS1 PLAA DCTN1 PDIA5 CCT5 SRSF6 SRPRB EEF1G RPL13 AHNAK CCT4 PA2G4 FAM50A PRPSAP2 PFKL CTNNBL1 CDK1 DDX1 MRPS26 RECQL EIF2S1 GSN IVNS1ABP IQGAP2 MCM7 TUBA1C CKMT1A LDHB PRMT1 DHX30 TJP1 ASS1 DNAJA2 ALDOC DSG1 CROCC ATAD3B AP3D1 PAICS NARS1 CNP ANKFY1 HNRNPDL AIMP1 DHX36 PSMC4 PLSCR1 HNRNPD RACK1 ARPC1B MX1 RPL4 PLRG1 CLNS1A SLC25A10 EPRS1 FUBP3 CPSF6 ACLY FARSA XRCC6 FARSB MBNL1 OAS3 DNAJB14 GTF2I SF3B3 OGT MCM3 FUS SLC16A1 SRSF7 RB1CC1 SRPRA DAP3 CAND1 LIG3 NUCLEOLIN S100A9 DDB1 AFG3L2 TP53 SYNCRIP LYAR EIF2AK2 DTX3L POU4F3 AKT2 RARS1 DHX15 SMC4 WDR77 RFC3 MYO6 TAOK1 UGGT1 PRKCI ERGIC2 ARHGEF2 EIF2S2 ACTR1A PHF5A H1-4 SMCHD1 PSPC1 IPO5 PCNA IFI44 ELP1 PPP6R3 ANKEF1 RTRAF RFC5 DBT ABCF2 CMAS MRPS23 NUSAP1 LARP4 RBMX MIDEAS DEK HSP90AB1 MYO1C SRP54 PRKRA RRP9 WDR11 HNRNPA2B1 ATP1A1 PTBP3 DCD PSAT1 ACOT9 RACGAP1 SNRNP200 IARS1 CHD4 LRRC47 RPL23 SMARCA5 DNAJB12 RPS12 KIF11 ARPC2 RCC2 RPL7 RPL11 MRPS22 ACTR3 DARS2 LARP1 MRPS7 KPRP MAGED2 DDX17 MTHFD2 PARP9 IK DCAF7 FLII AIMP2 LUC7L2 NOC4L G3BP1 MCM4 ATP6V1A DECR1 PRMT5 CAMSAP3 DNAJA1 HNRNPLL EIF2A FADS2 KATNAL2 PRKDC PLG SF3B2 GRSF1 ISG15 TMA16 TRIM25 ATAD3A XRCC5 ZNF207 ENO1 HLTF TIMM50 C1QB HSPD1 PTBP1 MRPL38 KHDRBS1 NPM1 TRMT6 ESRP1 PRSS3 ALYREF HELLS KCTD5 RAD50 PPA1 TPI1 COPE EIF4E UQCRC2 NAA25 KARS1 PFKFB3 TMCC3 LAMA3 NCLN COL18A1 MCM5 DDX6 MARK2 NUMA1 YWHAZ EEF1B2 GNB1 AHSA1 ZNF148 JAK1 SF3B1 MCCC2 B3GAT3 COL1A1 TUBB3 SMARCA1 PDCD2L ACTN1 LDHA PDIA6 EEFSEC AP2M1 HNRNPUL1 RPL6 KIF2A CHERP SRRT EEF1D MRPS27 ANXA1 NUDC RIOK1 DNAJC16 SARS2 MAP2 PYCR1 NAA15 PRPS2 PPM1B TUBB6 MDH2 DDX42 RPS2 PRPF19 MAT2A SGPL1 PPFIBP1 G3BP2 CCT7 RFC4 MYO5B PEX14 LGALS3BP DLGAP5 SERBP1 BOLA2 PLD3

Column: pt3c00215_si_002.xlsx-S4-Gene_names
Genes (194): CALML5 CTTN BOD1L1 CA2 LPL C1QB DBN1 SERPINB3 EWSR1 DPP7 CPSF6 VARS1 MAGED2 MYO6 MTDH FLNA RBM10 GSN IGF2BP3 SCYL2 AGO2 PTRH2 SLC34A2 IFI44 EIF5B MRPS26 CBR1 CCDC88C MRPS7 PARP12 DTX3L CROCC PFKFB3 CNOT12 ANXA5 OGT LAMA3 YWHAB PLSCR1 BTN1A1 CCT5 TRIM21 MOV10 ANKFY1 VDAC3 LARP4 DCD LGALS7 GATAD2B ANKRD28 JAK1 NUFIP2 PRPSAP2 PHF5A CCAR1 FABP5 TMPO PABPC1 HTATSF1 XRCC6 U2AF2 RCL1 NEMF BCLAF1 PRMT5 MAEA SMURF2 ATP1B3 FAM120A CCAR2 IPO8 GEMIN4 MYH2 E2F7 FRYL CSTB SF3B1 HNRNPK PRKCI UBTF FABP3 PNO1 LRPPRC NF2 OTUD4 PLG SLAIN2 RIF1 CAPZB PRPS1 ACTR2 XRCC5 CAPRIN1 IARS1 CKAP5 CRABP2 TGM3 CAV1 STT3A SMARCA5 MAP2 ENAH STAT1 PRPS2 ARPC4 MYO5B UBR5 PGK1 EIF4B LSM4 VDAC1 PSMA4 PRRC2A IVNS1ABP RBM25 SFN GOLGA3 S100A12 ARPC2 OAS2 LIMA1 USP10 DSP AQR FUS GTF2I RB1CC1 IQGAP1 SLC4A1AP SMCHD1 ARPC1B ACTB SLIRP MCU BOLA2 JUP PCNA PKP1 ARPC1A SERPINB4 S100A10 PSIP1 EEF1E1 DGCR8 RPL38 G3BP1 ATP2A2 PPFIBP1 PARP14 PABPC4 ACAP2 YTHDF2 EPHA2 HLTF DDX60 KIF11 SMC2 ATXN2L ACTG1 MYO1C SF3B2 IGF2BP2 IPO7 CHERP S100A9 HLA-C TNPO1 XPO1 ALYREF UPF1 EIF4E COL1A1 LARP1 TMOD3 ACTR3 PUM3 HNRNPR PTBP1 ARPC3 ARPC5 RIOK1 FLII LPO TFRC SVIL EIF2AK3 EIF2AK2 MOB2 IFI44L NCBP2 RBM6 HLA-B BYSL ARPC5L

Column: pt3c00215_si_002.xlsx-S5-Gene_Name
Genes (55): OAS2 PARP9 FARSB PSMA4 RIOK1 DTX3L SLFN5 GTF2I IVNS1ABP ANKFY1 PDCD2L MAGED2 TP53 PHF5A YARS2 PFKFB3 MOV10 XRCC6 EPHA2 GEMIN5 S100A9 AP3D1 USO1 ANXA1 LIMA1 STK38 OGT RBM10 PDIA5 MYO5B LRRC47 PRSS3 KIF11 AHNAK SRPRB UBTF STK38L PARP12 ARPC5L PRKDC SPATA7 PFKL DBN1 IPO5 ACTG1 SCYL2 MRPS23 COL1A1 LAMA3 RSF1 CHD4 EIF2AK3 KCTD5 FLII HNRNPLL
